Source: Rummagene, which extracts columns of genes from supplementary tables. Genes are given as human symbols even where the study used another organism, and not in the table's order.

Genes (5): MMP14, MMP3, MMP7, MMP8, MMP9
Column: fbioe-10-905557.nxml--Mouse_gene
Caption: were performed in duplicate for each primer set. Primer sequences used are listed in **Table 1**  Primer sequencesMMP3MMP7MMP8MMP9MMP14TNFαIL1βHPRT-1

Paper: PMC9395737
